Paper: PMC9984365
Gene lists read by software from the paper's tables and supplementary files (Rummagene). Names were converted to human gene symbols, whatever the organism studied; row order is not kept.

Column: 41418_2022_1076_MOESM2_ESM.docx-1-Supplementary_Table_2_Antibodies_used_for_Western_blot_analysis
Caption: A total of 0.5–**1**  Supplementary Tables
Genes (6): ARG1, GAPDH, NDUFB8, NOS2, OPA1, SDHA
